Source: Rummagene, which extracts columns of genes from supplementary tables. Genes are given as human symbols even where the study used another organism, and not in the table's order.

Genes (368): ABCD4 ACADS ACBD5 ACER3 ACOX1 ACSF3 ACY1 ADARB1 ADAT3 ADK AGA AGL AGPS AIMP2 AKT2 ALDH18A1 ALDH1A3 ALDH1L2 ALDOA ALG1 ALG11 ALG12 ALG13 ALG3 ALG8 ALG9 ALOX12B ALOXE3 AMPD2 AP1S2 AP3B1 AP3D1 AP4B1 AP4E1 AP4M1 AP4S1 ARCN1 ARSB ARSK ASNS ATG7 ATIC ATP6AP2 ATP6V0A2 ATP6V1A ATP6V1E1 ATP7A ATP9A ATPAF2 B3GALNT2 B3GALT6 B3GAT3 B3GLCT B4GALT1 B4GALT7 BBOX1 BCAP31 BPNT2 C18orf32 CANT1 CHST14 CLP1 CLTC COG1 COG2 COG3 COG4 COG6 COG7 COX4I1 COX5A COX6A2 CRPPA CSGALNACT1 CTSA CTSK CTU2 CYP27B1 CYP2R1 DHCR24 DHCR7 DHODH DLG4 DOLK DPAGT1 DPM2 DPYS DSE DTNBP1 EBP EDEM3 EMC1 EMG1 EOGT EPG5 ERI1 EXT2 FA2H FAM20B FAR1 FBXL4 FDFT1 FH FKRP FKTN FUCA1 FUT8 G6PC3 GAA GABRA3 GALNS GALNT2 GET4 GFAP GGCX GLA GLB1 GLRB GMPPA GNE GNPAT GNPNAT1 GNPTAB GNPTG GNS GOLGA2 GON7 GORAB GPHN GRIA3 GRIK2 GRIN2D GRM1 GUSB HCCS HCFC1 HEXB HGSNAT HHAT HIBADH HIBCH HPGD HS2ST1 HS6ST1 HS6ST2 HSD17B4 HSPA9 HSPE1 IDH1 IDS IDUA LAGE3 LETM1 LMBRD1 LONP1 LRPPRC LTC4S LYSET MAN1B1 MAN2A2 MAN2B1 MAN2B2 MAN2C1 MANBA MBTPS1 MDH1 MFSD2A MGAT2 MMACHC MMADHC MOCS1 MOCS2 MOCS3 MOGS MPC1 MPDU1 MRPL50 MRPS14 MRPS16 MRPS2 MRPS28 MSMO1 MTM1 MVK MYO5A NAGA NAGLU NANS NDUFA8 NDUFAF5 NDUFB11 NDUFC2 NEU1 NGLY1 NPL NSDHL NSUN2 OCRL ODC1 OGDH OGDHL OGT OSGEP OSTC PAICS PAM16 PARN PARS2 PDHA1 PEPD PEX1 PEX10 PEX11B PEX12 PEX13 PEX14 PEX16 PEX19 PEX2 PEX26 PEX3 PEX5 PEX6 PEX7 PGAP1 PGAP3 PGM1 PGM2L1 PGM3 PHGDH PHKA2 PHKB PHKG2 PHYH PI4K2A PIGA PIGB PIGC PIGF PIGK PIGN PIGO PIGS PIGT PIGU PIGV PIGY PIK3C2A PIK3R2 PISD PLCB3 PLCB4 PLCH1 PLPBP PMM2 POLR1A POLR1B POLR1C POLR1D POLR3A POLR3GL POLRMT POMGNT1 POMGNT2 POMT1 POMT2 POP1 POR PORCN PPCDC PPCS PRPS1 PRUNE1 PTDSS1 PTEN PTPMT1 PTRH2 PUS1 PUS3 PYCR1 PYCR2 PYGL QARS1 RAB18 RAB3GAP1 RAB3GAP2 RAB5C RARB RBP4 RDH11 RFT1 RMP64 RPIA RPL10 RPS23 RPS28 SAT1 SC5D SCYL2 SEC23A SELENOI SGMS2 SGSH SHMT2 SHPK SLC17A5 SLC25A24 SLC26A2 SLC2A10 SLC30A5 SLC35A2 SLC35A3 SLC35B2 SLC35C1 SLC35D1 SLC37A4 SLC39A13 SLC45A1 SLCO2A1 SMPD4 SNAP29 SNX14 SRD5A3 SSR3 SSR4 STRA6 STT3A STX16 SUMF1 SYT1 TALDO1 TBCK TCOF1 TECPR2 TEFM TGDS THAP11 TKFC TKT TMEM165 TMEM70 TMTC3 TOMM7 TOR1A TP53RK TPRKB TRAPPC11 TRAPPC4 TRAPPC9 TRMT1 TSR2 TUSC3 UGDH UGP2 UPB1 VAC14 VARS2 VDR VMA22 VPS33A VPS33B VPS4A VPS51 WIPI2 XYLT1 YARS2 ZDHHC15 ZNF143
Column: NIHMS2050528-supplement-2.xlsx-Master-Gene

Paper: PMC11808525
